Paper: PMC6402169
Source: Rummagene, which extracts columns of genes from supplementary tables. Genes are given as human symbols even where the study used another organism, and not in the table's order.

Column: 12900_2019_Article_102.nxml--THAP_protein; 12900_2019_102_MOESM1_ESM.docx-1-THAP_protein
Caption: 40 amino acid residues downstream of the THAP domain in each THAP protein (except THAP**1**)  Alpha helical regions predicted in human THAP proteins using JPRED, PSIPRED and Phyre2THAP0THAP1THAP2THAP3THAP4THAP5THAP6THAP7THAP8THAP9THAP10THAP11
Genes (12): THAP1 THAP10 THAP3 THAP11 THAP4 THAP8 THAP7 THAP6 THAP9 THAP5 THAP12 THAP2

Column: 12900_2019_102_MOESM1_ESM.docx-2-Protein
Caption: of seven amino acids called a “heptad repeat” which fold into amphipathic alpha helices [**1**]  Figure S1. Amino acids are represented as (a) a, d (hydrophobic); e, g (charged); b, c, f (polar) (b) Hydrophobic (Grey circles), Charged (textured circles), Polar (white circles). Figure S2. The color coding in Jalview [47] is described in the legend for Fig. 1. Figure S3. (a) The Multiple Sequence alignment was generated using CLUSTAL OMEGA, which represents conserved amino acid residues by an asterisk (*) mark and similarly charged amino acid residues by a colon (:). The most conserved region in all twelve THAP proteins is the amino terminal THAP domain, highlighted in grey. No conservation is found when the predicted alpha helical regions of (b) sTHAP with mTHAP (c) sTHAP with lTHAP (d) mTHAP with lTHAP protein groups are aligned with each other. The Multiple Sequence Alignments for Figures S3b, c and d were generated using CLUSTAL OMEGA and visualized using Jalview. The color coding in Jalview is described in the legend for Fig. 1. Figure S4. Protein models generated for (a) Full length THAP protein (b) Corresponding predicted alpha helical region. I TASSER results were viewed using VMD, selecting Ribbon model for secondary structure of proteins with alpha helix (purple), 310 helix (blue), Π- helix (red), beta sheet (yellow), turn (cyan) and coils (white). Figure S5. Superposition of THAP7 (green), THAP8 (blue), THAP11 (red). Figure S6. The reported crystal structure of THAP11 (yellow) is overlapped (using PyMOL) with the structure of the helical region of THAP11 (cyan) predicted using I TASSER. Table S1. Leucine content in THAP proteins and their predicted alpha helical regions. Table S2. LOGICOIL and Multicoil predicts higher order oligomer formation. Table S3. NLSmapper predicts NLS in THAP0, THAP1, THAP2, THAP4, THAP5, THAP9. The predicted NLS regions in THAP1 and THAP9 overlap with the predicted coiled coil regions of the respective proteins. (DOCX 2200 kb)
Genes (11): THAP5 THAP3 THAP7 THAP12 THAP2 THAP6 THAP9 THAP1 THAP8 THAP4 THAP11

Column: 12900_2019_102_MOESM1_ESM.docx-4-THAP_protein
Genes (6): THAP4 THAP2 THAP1 THAP9 THAP12 THAP5
